Paper: PMC11549055
Gene lists read by software from the paper's tables and supplementary files (Rummagene). Names were converted to human gene symbols, whatever the organism studied; row order is not kept.

Column: 41588_2024_1929_MOESM1_ESM.pdf-1-Unnamed_0
Genes (31): ASXL1 ASXL2 BCOR CEBPA COL12A1 CTCF DNMT3A DPF2 FLT3 GATA2 HMCN2 IDH1 IDH2 IFNL3 KIT KRAS MN1 MYC NF1 NOTCH1 NPM1 NRAS PHIP RAD21 RUNX1 SRSF2 STAG2 TET2 TP53 WNK2 WT1

Column: 41588_2024_1929_MOESM1_ESM.pdf-2-TUBB8B
Genes (35): ABCC8 ADAMTS7 ALOX5AP ARHGAP5 BCORL1 BRCA1 CCND2 CLCNKB DCHS2 JAK3 KRT4 LRP6 MMP24OS MYO3A NCOR2 NINL PRAMEF15 PRDM9 PRH2 PRPF8 PTPN11 SEMG1 SF3B1 SLC4A3 SMC1A SP100 SPHKAP SPI1 U2AF1 UNC13C YLPM1 ZBTB7A ZDBF2 ZFP36L2 ZRSR2

Column: 41588_2024_1929_MOESM1_ESM.pdf-3-CSF3R
Genes (36): ADAM2 ASTN2 ASXL3 BRINP2 CCDC144A CNTN6 COL19A1 COL6A6 DDX60L ETV6 FOXP1 GRM8 KDM6A KSR1 LILRB2 LRRCC1 MGA MTMR8 MYB MYH7B NFE2 PKP3 PREX2 PTMA PTPRB RNF2 SALL3 SASH1 SF3A1 SORBS2 SORL1 SP8 TNC TNIK UNC80 USP9X

Column: 41588_2024_1929_MOESM1_ESM.pdf-4-TBP
Genes (35): B4GALNT4 COL15A1 COL18A1 CYP11B1 DEAF1 ELF4 FGD1 HHIP HLCS JAK1 KCND1 KMT2B LAMB1 LCN1 MANBA MARK1 MED12L MEP1B MLLT10 MROH2B MTHFD1L NDUFS8 NELL1 NPIPB9 PRKX PRUNE2 PTH2 PTPN3 RABGAP1L RERE RGS9 RIMKLA RIT1 ZEB2 ZNF148

Column: 41588_2024_1929_MOESM1_ESM.pdf-5-SATB1
Genes (14): SFN SIGLEC5 SLC7A2 TMC6 TMEM132E TREML2 TRPM8 TSPAN32 TYW1 VGF WASHC4 WIPF3 ZIM2 ZNF462

Column: 41588_2024_1929_MOESM1_ESM.pdf-7-Gene
Genes (39): ACAN ADAMTS7 ASXL1 ASXL2 BCOR BCORL1 CALR CBL CCND2 CCND3 CEBPA CELSR2 CSF3R CSMD2 DNMT3A ETV6 EZH2 FLT3 GATA2 GNAS GRIN2B IDH1 IDH2 IGFN1 JAK1 JAK2 JAK3 KIT KRAS MPL NACAD NBEAL2 NEO1 NF1 NPM1 NRAS PDS5B PHF6 PTPN11

Column: 41588_2024_1929_MOESM1_ESM.pdf-8-PUF60
Genes (16): RAD21 RUNX1 SF1 SF3B1 SMC1A SMC3 SRSF2 STAG2 SUZ12 TENM2 TET2 TP53 U2AF1 WT1 ZNF687 ZRSR2

Column: 41588_2024_1929_MOESM4_ESM.xlsx-supp_table_3-Supplementary_Table_3_List_of_56_most_commonly_mutated_genes_in_AML_curated_based_on_BeatAML_and_cBioportal
Genes (56): ACAN ADAMTS7 ASXL1 ASXL2 BCOR BCORL1 CALR CBL CCND2 CCND3 CEBPA CELSR2 CSF3R CSMD2 DNMT3A ETV6 EZH2 FLT3 GATA2 GNAS GRIN2B IDH1 IDH2 IGFN1 JAK1 JAK2 JAK3 KIT KRAS MPL NACAD NBEAL2 NEO1 NF1 NPM1 NRAS PDS5B PHF6 PTPN11 PUF60 RAD21 RUNX1 SF1 SF3B1 SMC1A SMC3 SRSF2 STAG2 SUZ12 TENM2 TET2 TP53 U2AF1 WT1 ZNF687 ZRSR2

Column: 41588_2024_1929_MOESM4_ESM.xlsx-supp_table_7-Unnamed_2
Genes (9): ASXL1 CBL DNMT3A MPL SH2B3 SMC1A SRSF2 TET2 TP53
